Paper: PMC12425992
Source: Rummagene, which extracts columns of genes from supplementary tables. Genes are given as human symbols even where the study used another organism, and not in the table's order.

Column: fphar-16-1603093.nxml-TABLE_2-Gene
Genes (7): BIRC3, CCND1, CDK6, E2F3, GAPDH, MTOR, TPR
